Paper: PMC8141032 (part 2 of 2)
Source: Rummagene, which extracts columns of genes from supplementary tables. Genes are given as human symbols even where the study used another organism, and not in the table's order.

Column: NIHMS1694738-supplement-Supplementary_Table_1.xls-MYC_BAF155_BRG1_BRD9-Nearest_Ensembl
Caption: of MYC are captured in the genes associated with MYC-SWI/SNF, regardless of BRD9 presence (**Supplementary Table 1**)
Genes (271): WDR74, PCBP1, PTBP1, ARMC10, AK6, FPGS, RCOR2, EIF4H, RPL12, IMPACT, MCIDAS, SIRT1, MEPCE, YARS1, NOP56, ATXN7L3, NOP58, CCDC47, YWHAE, PEX10, DNAJC9, BCL7C, IGF2BP1, XRN2, ODC1, RAD23A, MSL2, ADCK1, GAPDH, FOSL2, TFRC, GLUD1, IGF1R, PUS7, SLC25A13, CNST, FASN, TMA16, RPS6, CIRBP, MTHFS, MBD3, ADK, SLX1B, CCDC85B, POU2F1, NAT10, RPS15A, AATF, CBX3, MRPL17, LDHA, RPS16, DUS2, RPL23, UIMC1, RPL7A, SNRNP200, DMAC2L, ULK3, KREMEN2, MTG1, GZF1, CCDC40, RANBP2, IGF2BP3, TIMM44, HSPD1, RPL8, DNAJC2, METAP1, CHTF8, SCD, RRP1B, DDX54, TYSND1, NUP62, ADSL, GPHN, UBE2S, FXN, RPSA, MXD1, EIF4A1, RPL10A, SLC33A2, HNRNPH3, ZNF783, PIGW, HDAC2, LARP1, L3HYPDH, IMMP2L, TNRC18, RPS11, RRP1, MTERF3, UBE2D2, DNAAF2, RPL35, ZBTB37, BOLA2, UCK2, SLC25A33, ZFP36L2, ANP32B, TSR1, NUCLEOLIN, SLC3A2, SLC7A5, TMEM147, RPL36A, METTL8, SMYD2, RBM4, ESRRA, UCP2, AP1S3, XPOT, CD63, PTMA, ENOSF1, CNBP, CAND1, PDPR, TRMT61B, PAFAH1B2, SLC35F2, RPS2, EPOP, RPL18, PRKRA, SRSF7, ZNF598, ERP29, UBAP2L, BICD1, SLC38A1, HSP90AB1, ICE2, HMGN2, MAT2A, MTHFD1L, RPS24, CTBP2, ATIC, KMT2D, ACTR3B, RPL14, DBF4, ME2, SQSTM1, SMTN, SNAI1, RPL36, PDP2, NAGLU, MRPL43, GCN1, COX18, RPL18A, EEF1A1, HEMK2, BMP4, NDUFA7, ZNF581, C6orf62, RPLP1, ZNF276, ZNFX1, RNPS1, TSPAN4, SOS1, DYRK3, EEF1B2, NCOA5, CBX5, AHCY, FAM174C, SEH1L, CCDC6, RPS8, C15orf61, LDHB, IRF2BP2, RMI1, NOL10, SERP1, TOMM34, ZBTB35, FUS, NR1D2, POLR3D, RPS29, PLK3, PPIA, FBXW8, RPL24, RPL13, RPL5, TRA2B, RPS23, LZTR1, SLC20A1, NOL8, KLHL21, SUGT1, PFN1, HMGA1, ZZZ3, ZBTB1, GALNT7, LRATD2, USO1, MTHFD2, RPA1, LDLR, UCKL1, ARHGAP45, GNL3, MRPL32, RAB35, PARP3, NME2, SLC35B2, G6PC3, UBAP2, CFAP418, E2F3, PRDX4, IMP3, PABPC1, NOP16, NRF1, TTC19, ATF4, ZNF706, RACK1, ZBTB7B, SLC16A1, RPS12, GUF1, ZNF621, PSMD9, TRMO, IPO7, PRMT3, CIB1, DUSP2, REPIN1, USP32, STMP1, TRIP6, EIF4E, TAF4B, RPL15, HMGB1, SECISBP2, CDC42EP1, PPP2R2A, PRMT2IP, FADS2, TLCD1, SOX12, RPS14, RIDA, SMYD5, TMEM9B, HNRNPDL, ZNF565, PSMC4

Column: NIHMS1694738-supplement-Supplementary_Table_1.xls-MYC_BAF155_BRG1_BRD9-Gene_Name
Caption: of MYC are captured in the genes associated with MYC-SWI/SNF, regardless of BRD9 presence (**Supplementary Table 1**)
Genes (273): ANP32B, PRMT3, XPOT, SNAI1, RPL14, XRN2, ERP29, PEX10, SLC20A1, KLHL21, FUS, NDUFA7, GZF1, FXN, IGF1R, ZNF598, RPL10A, TMEM147, EPOP, SMTN, RPL36A, ATXN7L3, MRPL17, EEF1B2, PSMD9, TRMO, TRMT61B, IMMP2L, MCIDAS, RANBP2, RMI1, ACTR3B, CNST, CNBP, NME2, CDC42EP1, TMA16, EIF4A1, STMP1, CIB1, ZNF276, ARMC10, DNAJC9, AHCY, HDAC2, GCN1, BMP4, MTHFD2, CFAP418, TSPAN4, SLC7A5, RPS12, ZNF581, RPS6, RPS16, PCBP1, CAND1, CBX3, SLC16A1, L3HYPDH, GPHN, SLX1B, PRMT2IP, FOSL2, PDPR, EIF4H, PABPC1, RPS24, ENOSF1, RPL18A, MBD3, PIGW, CTBP2, YWHAE, CCDC40, MAT2A, MEPCE, PDP2, NCOA5, ULK3, DYRK3, YARS1, RPS23, ZNFX1, KREMEN2, EEF1A1, ATIC, TAF4B, LARP1, RPL5, IMPACT, ESRRA, DMAC2L, DUS2, RPS8, SUGT1, RPL15, RPL36, REPIN1, GAPDH, C15orf61, ADSL, RPLP1, RBM4, RPS14, GUF1, SECISBP2, RPL8, IMP3, ZNF706, METAP1, RPL35, CHTF8, CCDC85B, SLC25A13, GNL3, RPL13, PPIA, ZNF565, FADS2, RPS29, ODC1, BCL7C, PFN1, ADK, RPL12, UBAP2L, SRSF7, TIMM44, TLCD1, RACK1, ARHGAP45, DNAAF2, SOS1, UIMC1, MRPL43, MTERF3, NOP16, PTMA, CIRBP, TYSND1, AP1S3, SLC35F2, E2F3, ZFP36L2, SLC3A2, RRP1B, UCP2, SERP1, TNRC18, HMGN2, PLK3, AK6, MTHFD1L, MTG1, SOD2, ZBTB7B, HMGA1, RPSA, RAB35, LDLR, PRKRA, CD63, IRF2BP2, ZBTB35, NOL8, NR1D2, RPS15A, RAD23A, ME2, TRA2B, IGF2BP1, SIRT1, UBE2D2, LZTR1, LDHA, PUS7, POU2F1, GALNT7, AATF, SEH1L, RRP1, ZZZ3, TOMM34, USP32, CCDC6, ZNF621, MXD1, PTBP1, HSP90AB1, DUSP2, RNPS1, SCD, ZNF783, ICE2, POLR3D, PAFAH1B2, CCDC47, UCKL1, TRIP6, RPS2, RCOR2, BICD1, TSR1, RPL23, C6orf62, G6PC3, GLUD1, LDHB, LRATD2, CBX5, NUCLEOLIN, HNRNPDL, KMT2D, IPO7, FASN, IGF2BP3, FAM174C, SMYD5, UBE2S, TTC19, MTHFS, ZBTB1, SLC33A2, FPGS, SLC35B2, SMYD2, COX18, NUP62, EIF4E, RIDA, RPS11, TMEM9B, SNRNP200, TFRC, RPL24, UCK2, DDX54, SOX12, PSMC4, PRDX4, UBAP2, DBF4, RPL7A, PARP3, SLC25A33, WDR74, RPA1, BOLA2, SLC38A1, NAGLU, FBXW8, HSPD1, NOP58, ATF4, ZBTB37, HEMK2, MRPL32, NBPF8, SQSTM1, USO1, METTL8, ADCK1, NOL10, HMGB1, NAT10, RPL18, NOP56, NRF1, PPP2R2A, MSL2, DNAJC2, HNRNPH3

Column: NIHMS1694738-supplement-Supplementary_Table_5.xls-Sheet1-Unnamed_1
Caption: RNA polymerase within the gene bodies than an increase (Fig. 6f, Supplementary Fig. 4e, **Supplementary Table 5**)
Genes (1949): MEF2D, POLR1B, AHSA1, KDM4A, LTV1, GAR1, MEIOB, PLEKHA4, CLINT1, SPTAN1, TCF7L2, PPIB, SAMTOR, MELK, DDX56, SLC23A2, DZIP3, UBE4B, PLIN3, MACF1, MSRA, FZR1, PATJ, PCCA, NFAM1, HBP1, CDC14A, DDX3Y, SPATS2, NTMT1, KICS2, KDM3A, PARD3, ATP13A1, SLC6A16, TPM3, SHMT2, ZNF146, AATF, ADGRA3, RASGEF1C, CCT2, SORT1, CUL4B, TVP23C-CDRT4, CPE, CENPP, IPO11, RRP15, WHAMM, SNRPA1, SLC16A10, PTDSS2, RASAL2, EIF2S2, CDCA7, NLGN2, TRPS1, GEMIN5, RLIG1, AIMP2, TNS3, LMBRD1, SCAMP1, MYL12A, NUDC, POLR2F, ANKRD6, CERS6, FADS1, RAD18, ARMC9, FHIP1A, UCK2, ZNRF1, BNC2, TELO2, PBX4, ASIC1, DPH7, ZNF783, ACAT1, FXN, CPSF6, KLHL18, TXNDC5, AKT3, ENOSF1, RPS4Y1, AGPAT5, APOLD1, DDX18, CEBPZ, CMBL, DGKE, POLR1E, WLS, SLC10A7, RPS14, CDC42SE2, ZBTB24, RBM47, BRD9, RPS6, PRDM15, NIP7, ST6GALNAC4, TLCD2, EXOC6B, B3GAT2, PCMT1, POLR1D, HDGFL2, DRC8, DSP, FRYL, KIF11, SLC19A2, RBBP8, NLN, SLC9B1, SUCO, DDN, KLC1, CAP2, WDR4, CHORDC1, LYRM4, NUP188, COL3A1, SLF2, OSBPL9, EIF3L, GRWD1, RPL21, DNAAF9, LETM1, IARS1, TNFRSF10D, MRPS23, SLC27A4, MRPS27, DGKB, MTAP, RSL1D1, SINHCAF, RPS3A, ERC1, MRPS30, PFDN2, EDEM2, CD9, DDX24, FGGY, NYNRIN, RAB3IL1, CHCHD4, GGCT, NOLC1, ATP5PB, SNU13, EEF1B2, ZDHHC11, PABIR3, IGHMBP2, RRP9, XYLB, XPO5, LRRC47, BAZ2B, TLCD3A, TUBGCP4, MCM3, IQCN, FLAD1, BCKDHA, FANK1, PPP1CC, RBMS3, ZNF708, ABHD12, APH1B, SDCBP, CEP350, USPL1, CMTM7, RIOX2, CMTM4, MIEF1, NUP35, GNL3L, TTBK2, SEC24D, TTF2, ITFG1, MOV10, PPAT, CHD2, CD81, CYP27B1, UBE3C, SYNC, PPM1G, LIMD1, POLR3H, ZNF121, STIL, TSEN2, TOMM7, PPARGC1B, NLGN4Y, BID, PELP1, PDCD2L, DOP1B, NUDT19, SEMA3C, GRPEL2, SCUBE1, DNAJA3, VRK3, ABCA3, CCT4, CDS2, MRPL30, PDCD11, XRCC2, SDAD1, EMC1, MAP3K3, COX5A, RPS26, CNBP, ETF1, RPL32, CTTNBP2NL, FNBP1L, TMEM131L, TRIM16, SERINC1, ZFYVE16, ACOT11, B4GALNT1, KCNC3, ARID1A, CDC42, COX10, THADA, NT5DC2, SIK2, SLC2A3, SMTN, GRK5, EFCAB11, NUSAP1, ZNF800, ARK2C, TFAM, SEC23A, LACTB, GNL2, METAP2, FAM120A, ZNF704, TOMM70, ERBB3, FBXO16, DHX15, ARRDC2, ZYG11A, ZMIZ1, ADSL, MTR, SLC1A5, TAF1D, LARS1, ULK1, ACSS2, NEIL2, IL17RA, ASPNAT, FAM169A, DHX34, TXNRD3, HIPK3, NCAPD3, QTRT2, PHKB, ACOT7, KARS1, TPCN1, PPTC7, RNF44, GSN, PDK1, LDLRAD3, ATP5MJ, UTP4, CARM1, APLP2, MYEF2, ME2, KAT2B, LRP3, EIF4E, RPL39, ST18, STAT2, COA7, PAFAH1B1, AMOTL1, VWCE, DMAC1, AK4, BCORL1, TXN, DCTPP1, NOM1, STK3, FASTKD3, EIF2B3, KLHL21, DMXL1, CREBRF, SUGCT, MAPRE3, PHB1, KCMF1, EPB41L5, CASP6, REXO1, AKAP13, PITPNB, TESC, NSUN2, SNX29, IGFN1, IFT22, RPL27A, AASDHPPT, ST3GAL4, RSPH9, MTPAP, RHOF, TUB, SPATA13, LIN54, MARCHF8, UCHL5, DCUN1D5, ACSF2, PPP1R12A, FEM1A, SLC6A6, SNX5, CALML4, EIF2S1, COPRS, STARD7, ATP6V0A1, TP53BP1, TAB2, UBE2H, AFF4, POLE3, GNB1, ZC2HC1B, HDAC4, RFX3, RPL14, CERS1, HSPA8, EVA1A, MLLT11, HM13, LPP, LCORL, AFG2B, CCNYL1, GATC, CFAP97, NLGN1, KMT2C, SERPING1, CHD4, TMCC3, TARBP1, TFB2M, C1QBP, MATCAP1, SLC43A1, COPA, RBM26, PABPC1, DFFA, LYAR, E2F4, ZNF48, PARVA, BMPR2, MME, ZBTB46, CCT5, TRNT1, ZNF331, MPP3, SLC24A1, WRN, AP2A1, EEF2KMT, MTIF2, RUFY3, DARS1, TEP1, KLHL5, RAB30, RNF138, GPC4, ATIC, JAG2, ITSN1, HHAT, GSK3B, ODF2L, RELB, OSBPL10, TNRC6B, FBXW8, SWAP70, FASTKD4, XPO6, GAB1, MPST, SERP1, ILF3, ITPR2, TTC13, PDP2, AHCYL2, JAK1, SPOCD1, TAF4B, SLC29A1, SSBP3, ZNF598, CDC25A, UBA52, ATOSB, TOP6BL, TAMM41, STK40, PSMB10, CNTRL, PMPCA, CPPED1, PCLO, PI4KA, COL1A1, ALKBH8, FAM3C, SPOUT1, CEP83, PAN3, TMEM107, UQCRC2, PSAT1, PEMT, CDC42EP1, CREM, ASF1B, ADAM9, PCID2, TMEM177, VDAC2, ATOSA, RASA2, ARID4A, ZER1, CTNNA1, KSR1, RNF38, TEAD2, CERT1, KDM5A, TFPI, RPS16, LRRC69, PAK1IP1, MAX, PDIA5, EIF5A, UQCR11, CNN3, IQCB1, ALG3, PHF21A, THOP1, BCL2L1, SLC66A3, ARHGAP5, METTL3, MRTO4, ABCF2, PTPN9, L3HYPDH, PAICS, CEP128, NEDD9, SRP72, ARMH1, PRR11, NIFK, SEMA3A, RPL18, DNPH1, TCERG1, YBX1, TLK2, TOMM34, PMS1, ATP9B, RTN2, UGP2, IFT25, TMEM18, HSPG2, LRBA, RPL37A, FARSB, PRELID3A, EIF3J, AOC2, PPIF, TNNT1, ABR, EIF3K, MRPL37, TCP1, PDZD2, KIAA0319, DHX9, MMACHC, LIN52, WIPF2, TBC1D14, ST3GAL3, CFAP206, UBR3, RBPMS, PARK7, MOB3A, PRKACA, ATCAY, RPS7, PGAP2, TBC1D4, GAREM2, CGREF1, AGMO, CBFA2T2, DCAF5, CACNG8, TRAPPC9, ZNF487, DPH2, MITF, COL1A2, CCT6A, GNAI3, TRMT10C, MIX23, PLD6, SLC8A1, PSMG4, METAP1, DNAJA1, BTN2A2, PTK2B, AIMP1, MYBBP1A, RPS6KA5, SHOC2, CAMK2G, PRKCZ, ERBIN, MYOF, SF3A3, PROS1, COX4I1, SLC16A1, URB2, PRMT2IP, AMD1, PIP4K2A, PTGES3, NHP2, EIF5B, FGD4, USP15, SLC25A26, MICOS10-NBL1, LGI1, TCF7L1, ADAT2, NUMB, TSR1, IMPDH2, PPP2R1B, RRP1B, FAAP100, RNH1, TRMT61A, RPL37, USP36, EIF2A, WDR77, CEP70, ATP5PF, RNASEH2B, NT5C3A, SOS2, CLIC4, NUP155, PARVB, TMEM181, TENM2, ACE, ICA1L, FAM53B, RELT, PYCR3, ECHDC1, OLFML2A, RPS20, SLC39A10, EBNA1BP2, ZNF202, ANAPC1, MPV17, GPC1, GREB1, CPNE7, ZNF282, ARL6IP6, KDM6A, RPL7L1, C19orf44, TP53I3, ZNF696, GIGYF2, DDX51, WDR35, NETO2, USP9X, DNAJC11, NDUFS6, CYB5B, RNPC3, RAB6A, KCNQ4, SRPRB, HDHD5, LIMS2, ATR, RPL13, NPM1, SCD, DNAJC25-GNG10, PLEKHG5, CAPN1, ARRDC3, PDPR, DNAJA2, TOM1L2, KIF1B, SLC9D1, QSOX2, EXOC4, CLN6, RPS13, YTHDF1, MANBA, SOD2, ZC3H15, EIF4G1, ANKRD50, GFM1, ESRRA, FAM162A, FBXO11, CNTFR, DHODH, LRP1, TGFBRAP1, COL6A2, SEMA6B, GOLM1, SKP2, DENND3, WDR59, BCL9L, MAD2L1, TRMT44, SFXN5, LIPG, INPP4B, AP3M2, CEP44, PPIL6, POLR3K, RPLP2, PTPN12, FBN3, HSP90AA1, PDE6D, CHRM5, SH2D3C, ZMYND8, BRAF, SPRED2, TIMM50, IVNS1ABP, CLCN3, SLC5A6, ANXA6, PARVG, NFIA, CENPC, EPS15L1, RABEP2, SELENOI, CLTC, EEF2, PFKFB3, TULP3, MEF2A, MED13L, RPL27, PLTP, PEX6, ARHGAP24, TMEM41B, PIK3CA, TMTC4, SVIL, NME1-NME2, PPT1, DDX31, PPP2R2C, LPCAT1, EIF4A3, PRKG1, RNF126, PSMD1, GCSH, CYBRD1, ST6GAL1, DHX37, TRMU, DMKN, HS1BP3, DIMT1, RIF1, AK2, SLC39A11, PRDX4, APPBP2, TAOK1, NOP56, XRN1, SPPL2A, ETV5, CTU1, CUL4A, NEBL, TXLNG, PCOLCE2, KCNK15, HNRNPDL, ERLIN1, TEF, ZNF678, CHID1, GUF1, MTHFD2, FBL, C6orf62, MATK, PER3, HSPD1, TRPC1, PLAGL2, ALG1, ERI3, CDC20B, FCRLB, STRN3, ADSS2, UTP20, AP3B2, MIMS1, MIPEP, MTHFD1L, CSE1L, KIAA0825, SH2D5, YAP1, KNL1, PRMT1, HDDC2, C2CD2, RCOR1, TAOK3, SPATA6, NPEPPS, NLE1, APAF1, TET2, CAPNS1, WDR75, POLR2H, NDUFAF2, TNKS2, ADD1, MYCBP2, CUEDC1, TTC27, FAM216A, WBP4, MSRB3, RUVBL1, ANKS6, ELAC2, IPO4, CENPV, FNDC3B, CDC42BPA, HMGXB3, MYADM, FASN, MAP3K9, RAD51B, ADGRF3, METTL2A, MORC2, ABHD2, MRPS25, DIS3L, DIP2A, MTERF3, ZC3HAV1L, PODXL2, ITGAV, POLR2A, RPL9, DIAPH2, PACSIN2, RUBCN, IQGAP3, UGGT1, LANCL1, RPF2, PJA2, TUBA1A, TMEM161A, RPL31, NOL6, BCAS3, PNPLA6, PPM1B, RRP12, EEF1G, SLC35D4, PNPLA8, EIF4A2, IMP4, FBXL20, LAMC3, RBFA, PUS1, PHACTR2, TOMM20, PABIR2, GTF2H1, IPO5, EARS2, TPM4, BICRA, RCL1, NUCB2, INTS13, TRIM65, ARID4B, COPS2, ZFHX3, RPS15A, MCAT, LTO1, ANKMY1, NCDN, LYPLA1, TIMM9, DDR2, PRNP, ARID3A, THOC5, CHD1, ABAT, TBC1D32, CAMKMT, RPS10-NUDT3, ZBTB11, DYNC1I2, ATAD3A, KIF4A, TRIM14, CNDP2, IP6K2, BSDC1, PAFAH2, ZNHIT6, ABCA7, KCNMA1, GEMIN4, RAB27A, RPL10A, NT5DC3, HK2, TOP3A, PRPF19, MRE11, SMYD3, CARNMT1, RFC3, NOC3L, MBLAC2, RBPJ, SF3B3, FANCC, CASP9, FAM13A, DDX21, ADAM17, ZDHHC8, RFX7, TMEM87B, MOSPD1, XPOT, TTLL12, KLF15, MGA, MPV17L, POLR2L, LRCH4, SLC25A3, PEX10, TMA16, KCP, LDHB, PPAN-P2RY11, NAP1L1, ATF2, DNAH14, AHCTF1, CCNB1IP1, NAT10, NR1D2, EIF3H, KLHL17, DUS3L, CCNG2, CDK5RAP1, SNAPC4, HPRT1, NFAT5, PLD2, SET, CIT, WDFY3, KNOP1, CSKMT, TTC23, MPHOSPH10, NSD2, SREBF2, NEK11, BBS9, FBXO41, PNO1, ATP5MC3, WDR36, COQ8A, NDUFV1, NDUFA10, UBTD2, TBX15, BAIAP2L1, ORC5, EEF1D, URB1, PPP4R1, PHACTR4, RHOH, MRPL3, SLC25A37, MAPKAPK3, NRP1, SLC25A24, DFFB, RPL28, RPL19, WASHC3, LSAMP, CGNL1, CPEB4, RIOK1, TNFAIP8, KLRG2, NFATC4, ACTN4, SMARCA1, SIM2, HSP90AB1, UQCC1, IDH3B, SLC25A39, RPS12, NCOA1, EFTUD2, FBXL2, RASSF8, ATF7, XPO4, SENP7, LRRC8C, DDX55, ZNF239, SLC12A6, RPS2, ANKRD13B, EIF3A, PARL, SRSF1, RERE, NOB1, CMTM8, LDLR, ZNF296, SLCO4A1, MRPS35, PLEKHA5, PUM3, ZDHHC14, PARP4, WDR7, CHCHD6, RNF213, MCM4, RIPOR3, MZT2B, NUDCD1, CLPTM1L, UBIAD1, PWP2, KCNJ4, CCDC86, SSB, POC1B, TBC1D10A, LTA4H, POU6F2, AIRIM, HAT1, NDE1, PLEKHG2, AGO1, PHF20, FBLIM1, TRIOBP, PSME3, RNF13, CDCA7L, ITPA, WDR3, CUTC, FAM114A1, RPL22L1, EIF4EBP1, SIGMAR1, NEFH, KLF16, ARMC6, MYH9, WDR27, GLB1L2, CA12, DDX54, CCDC171, JMY, KMT5B, RALGPS1, RBMS2, SKA2, SNRPD1, NQO2, GBF1, POLR1C, BICDL1, FBXO31, PSMF1, RILPL1, RBM28, HAPSTR1, AKAP1, CASZ1, VWA8, CHPT1, NOP16, RIC8B, PAX2, RAB8B, CDK19, NUAK2, ANO10, SLC25A19, HADH, ASTN2, PRIM2, CAMKK1, CCDC136, SSBP2, SDC2, SSH2, WDR82, FMNL2, PM20D2, BTF3L4, INO80D, UTY, RBM19, RRP7A, GRIN2D, ACTR3B, FABP5, AOPEP, BCL11A, SRSF2, MYO9B, ELAPOR2, F11R, BZW2, RGS12, SEH1L, DIAPH1, STOML2, PYGL, DNAAF2, MLXIP, B4GALT2, MXI1, OTUD4, CORO7-PAM16, CPEB3, PA2G4, DPH5, CMSS1, ECE2, ZNF850, GCFC2, NOL8, TTYH2, CKAP2L, SPON2, OLA1, KHDC4, RNF149, PDCD2, ATP6V0A2, MBD5, NUFIP1, ARID3B, ZSWIM4, NUP42, PTMA, RPL13A, CCSER2, GAA, CATSPERG, STAM2, GOLGA1, ABHD4, STIM1, SACS, SLC7A6, FKBP4, MAP1B, TDRP, COX7C, ADAM11, PDLIM7, PRMT3, RAN, CLNS1A, PIBF1, OGA, ATP2B4, SLC39A14, ZNF37A, SORBS2, NEDD4, PMM2, CCT7, USP45, VPS13C, KHNYN, SFXN1, TRABD, EXOSC7, ABHD3, PEBP1, RPL35A, EIF3M, MICU1, MEGF9, RPL34, PPIA, MDN1, ZNF43, AAK1, GSPT1, CHST10, ENOPH1, HSD17B12, SNX24, DEAF1, ALDH18A1, NAA20, TP73, RSL24D1, SFXN2, SLC29A2, CSRNP2, BRIX1, TMEM123, CYCS, MTA3, ANKRD16, RHBDF2, QPRT, SLC67A1, ROCK1, TRMT1, POLR1G, ADPGK, ADCY3, HSPH1, TNRC18, ZFAND6, EEF2K, RPL4, PAWR, NT5C1B-RDH14, MAP4, RANBP9, PTPRH, SIN3A, UNG, IMMP2L, SEZ6L2, ANO7, ANKMY2, NSMF, SHROOM3, UTP14A, RPL5, ABI1, ASCC3, MDGA1, PPARD, UNC93B1, BLTP2, TANC1, RPL12, PRMT2, OSBPL2, N4BP2, GCNT2, RPL38, TFDP1, PBX3, CCT3, PTRH2, ZFAND1, RAPH1, C12orf43, SPAG9, ZYX, MB21D2, ASPM, PES1, METTL2B, DNPEP, RUFY2, RANBP1, FLNB, SRRM1, SV2C, SNRPD3, RPS6KA2, FOXJ3, ARHGAP45, ADD3, NDC1, MSN, BCCIP, VASP, CARD9, CTNNBL1, ATP5MC1, GABARAPL1, CLASP1, PARP11, HMOX2, RPL8, RPS8, RPL22, TRAP1, MMRN1, SKAP2, CRCP, PRR5-ARHGAP8, NARS1, SLX9, DLG5, UTP18, SMAP1, CEP290, NIPBL, PSEN2, TSPAN14, RXYLT1, NUP210, LMTK3, POLR3E, EIF3E, PHTF1, UBE3D, SLC7A6OS, UTP25, ABCE1, DYNC1H1, PCNT, UBAP1, CFAP298, TBCD, SYNCRIP, SETD6, GARNL3, WDR44, TMEM63C, LAP3, ELOVL6, NECAB2, NAA16, NUCLEOLIN, PNPT1, WDR5, MCUB, TOP1MT, AMER1, PHF5A, NACA, RACK1, RRP1, SIPA1L1, CYP4F12, GPI, RHOT2, DNAJC1, RIMBP2, G3BP1, FASTKD1, WDR43, NMD3, GPR137C, FKTN, SHTN1, ZNF566, NOP14, NPC1, RPIA, SPMIP6, TCOF1, DECR2, POLR3A, FADS2, RPL15, MAP7D3, NADK, SFXN4, PWP1, ELOVL7, ATP13A3, VRK1, CIAO1, LMNA, MAT2A, ZSWIM3, ELP2, E2F5, MRTFA, ORAI3, PSTPIP2, TMEM135, KATNAL1, RPL24, RPS27A, BSG, FOXRED2, MTHFD1, CD109, GTF3A, RAB3D, NUP88, RPS5, THTPA, CCDC88A, RCAN3, RPL11, BLVRB, ZNF544, PRKCA, DYRK1A, BANP, VCL, ACACB, EZR, CD320, MEOX1, KCNJ14, NXT1, PFAS, AMDHD1, RPS3, SPAG1, USP9Y, PPL, THUMPD2, BAG1, KCNT2, EML4, SUPV3L1, AKAP12, DZIP1, RB1, WIPI1, HIVEP1, UQCRH, TTI1, LGALS1, UBXN4, PPP2R5C, PI4K2A, CDC25C, KAT6B, NBEAL1, AARSD1, TNKS, SH2D2A, COLGALT1, ZDHHC20, GOLGB1, GGA2, NCOA3, SLC25A15, CCDC78, TSFM, MLLT1, SLIT3, RPL30, UTP15, PFKL, KDM4B, FYCO1, SYNJ1, PDCD5, URI1, PABPC4, EXOSC5, HMGCL, EIF2AK3, DENND5B, RPS24, KIF3C, PRKAR1B, ZCCHC7, WASF2, MAK16, CEP68, AEN, SLC19A1, DLGAP4, SLC25A17, TIMM44, FCHO1, KDM5B, TOMM40, POGK, NOL11, SLC25A32, CAD, EI24, PYGO1, PPRC1, ZMYND19, YARS1, AP3B1, RPLP0, UBXN7, WDR12, ISOC2, EPRS1, ACSL3, GTF2H3, THAP4, C1RL, BAZ2A, LSM7, SWT1, PLCH1, RPS29, MAGED2, KANSL1L, ARHGAP35, RPL23, OPHN1, NOP2, CXXC5, GCH1, CNN2, LPIN1, ADARB1, SDHB, LRRFIP2, RHOC, COL27A1, STX5, RRBP1, BTBD10, BTF3, MRPL15, LAMB2, DUSP16, ZNF787, SAP130, PINK1, YPEL5, GRB14, RGL1, SMG6, PLPP1, GPC3, CFLAR, SGO2, TIMM21, POLR1A, TEAD4, HSD17B14, ALDH1B1, NUMA1, CYTH1, MACROD1, CAMKK2, BRIP1, GOLGA2, AAMDC, RPS6KA1, DCAF4, FOXN2, DLG2, SRFBP1, SGTA, RPL26, ZNF473, PTK2, ATP11B, EFR3B, TBC1D19, ESF1, NUS1, TMEM132B, RPL3, SCFD2, HACE1, RPUSD4, USP10, YBX3, MFSD2A, RPL7, LRRC28, WDR86, KRAS, CTPS1, SNRPB, ATAD3B, SYNE2, SCARB1, FRMD4A, CBL, UMPS, RABEP1, GPHN, RPL35, RPSA, FGFR1, STEAP3, ZNFX1, TNPO1, HNRNPF, TSPO, DDX19A, DDI2, GAPDH, SLIRP, RFFL, SRSF7, AFG3L2, GMDS, EIF3I, ZNF667, CAPN15, NUP93, RABGGTB, OPTN, HAGHL, NPLOC4, AHCY, NFIC, ENTR1, SDHAF3, CENPI, BTBD9, MTREX, CARHSP1, SUPT16H, TESK2, MAPK10, SLC9B2, TP53INP1, ETV6, PHYKPL, TASOR2, APOBEC3F, NOL9, DAG1, SETMAR, TATDN1, ZNF485, SLC35D2, TMED3, PSEN1, RPS11, RAB3B, TBL1X, ARIH2, BOD1, TRERF1, NAA15, KRI1, NBEAL2, PTPN14, CCDC7, NCLN, TPST1, ACVR1, FBRSL1, DDX49, ANXA2, ZBTB7B, DCAF6, RALGDS, TFRC, ERO1A, SSU72, COMMD7, PTDSS1, ARFGEF1, NFRKB, EIF1AX, DESI1, DUS1L, RABEPK, NDUFB10, ANGEL1, NBR1, KLHDC4, DDX11, CRPPA, CBS, RPP40, ZFP90, TRIT1, RTN3, MRM3, ANXA7, SAMD8, SCNN1A, KIF6, CDC123, VEZT, SANBR, CHERP, GNL3, RFWD3, ODC1, ITPR1, PALD1, GPC5, NUTF2, METTL8, RAPGEF2, BTBD8, SEPTIN7, CA11, SRPK1, TFAP4, PPA1, UBAP2L, DENND1A, LTBP1, TYSND1, YWHAZ, VDAC1, CEMIP2, SLC3A2, WDCP, SCO1, CNTNAP1, DGAT2, DIAPH3, GRPEL1, HEATR1, ZNF691, DHX33, XXYLT1, RAB5B, ABCC1, BYSL, SNX10, POFUT1, TXNL4A, TEAD1, HSPA9, SMIM14, TTC28, CAST, LRPPRC, FARSA, DNAJC2, RNPS1, TAX1BP1, MXD4, RPS23, STAG2, EPB41L1, RIGI, CLIP1, ADAMTSL4, POLR3G, DDX10, SBF2, LETMD1, FAM110B, U2AF2, NOC2L, ACTR3, MAP1A, GTPBP3, PRKAG2, USP31, EXOSC2, DNMBP, IMPDH1, CCDC186, AGO4, ITPRIPL2, DEXI, TIMM17A, NCOA2, MTLN, KDM2A, NTN4, TBC1D1, RPL6, EIF3D, LATS2, RPS4X, PER2, NAA25, ABI2, NF1, KMT2E, SPTBN1, NIBAN2, IFT81, GNAQ, PUS7, CENPM, EPB41L2, RALB, AMBRA1, STAU2, SORD, IQGAP1, ABCC4, ZFAND3, MROH6, APP, IL17RD, DERA, LASP1, PRR7, NOL10, ARHGAP10, SGCB, ZFYVE1, SECISBP2L, PRELID1, SERBP1, RUVBL2, RPL23A, CHLSN, MECR, GTPBP4, HSPE1-MOB4, SLC7A2, MAGOH, NUDT5, USP2, ATP5F1C, NDUFAB1, WNK2, IPO7, TRPM4, SHKBP1, RPRD1A, ADM5, OVCH2, GOLPH3L, PINX1, WDFY2, QTRT1, FER, PDSS1, ZNF467, CAP1, TBC1D17, CYTH2, NARS2, FAM168A, CHCHD2, RPLP1, ACAT2, GLS, MBNL2, NOVA1, EBPL, GPATCH4, MATR3, DDX46, PRKDC, NDUFAF5, ARL14EP, ACTN2, NAF1, PIK3R3, CHD6, ALPK2, CPEB1, CALM1, S100A10, CEP89, ANKS3, MCRIP2, KIFAP3, TMEM33, FGD6, TOMM5, CDH4, MTRR, DUSP2, NAAA, STAT6, ENO1, MAP3K12, LYRM7, DHRS7, GAB2, SRM, UTP6, SPHK2, RSF1, LARP4, TTC7A, SYMPK, RNFT2, SLC7A5, ATP9A, QTGAL, POP1, DLL3, CTDSP2, CPLANE1, MRPS5, MRPL12, ACOX1, ARHGAP21, NECTIN2, EIF3B, ZFX, ST7, CEP112, DUS2, TERT, PCBP3, EEFSEC, NR1D1, HEATR3, ACAP2, WDR47, FAM219A, PEX5, SLC7A1, ATG10, LONP1, DCAF13, NDUFAF4, NOP58, DYNC2H1, PAM16, EPC1, ARHGEF40, BTRC, JMJD1C, TBC1D22A, SP4, YRDC, GART, CREBBP
